Paper: PMC5424410
Gene lists read by software from the paper's tables and supplementary files (Rummagene). Names were converted to human gene symbols, whatever the organism studied; row order is not kept.

Column: 12931_2017_Article_572.nxml--Gene
Caption: optical density at 260 nm and the ratio 260 nm/280 nm were measured with spectrophotometerND-**1**  List of primers and their corresponding sequences used for PCR analysisGAPDHTNF-αIL8MCP1IRAK1TGF-βMyd88SMAD2SMAD3IL6
Genes (7): CCL2 CXCL8 GAPDH IL6 IRAK1 SMAD2 SMAD3
